Paper: PMC10043489
Source: Rummagene, which extracts columns of genes from supplementary tables. Genes are given as human symbols even where the study used another organism, and not in the table's order.

Column: Table_1.docx-0-Gene
Caption: for quantitative PCR (qPCR). qPCR primers were designed using sequences from GenBank (http://www.ncbi.nlm.nih.gov/Genbank) (see **supplementary material**)  Click here for additional data file
Genes (9): BACH2 CD274 FOXP3 HAVCR1 HPRT1 IDO1 IL10 IL17A IL6
